Gene lists read by software from the paper's tables and supplementary files (Rummagene). Names were converted to human gene symbols, whatever the organism studied; row order is not kept.

Genes (19): ADH1B APOC1 ARL15 ATXN2 BLK COBLL1 DDR1 FADS1 FADS2 FTO MAP4 NOTCH4 OPRL1 SEMA7A SLC39A8 TM6SF2 TOMM40 TRIB1 ZNF512
Column: 41431_2021_Article_911.nxml--Genes
Caption: well-defined regions harboring (246) SNPs with significant associations with at least four traits (Fig. **3**)  Regions harboring SNPs with four-trait pleiotropic significant effects (p value < 1e−8)URAGCKR C2orf16ZNF512COBLL1MAP4SEMA3F-AS1ADH1BSLC39A8ARL15DDR1NOTCH4LOC157273BLKTRIB1FADS1FADS2ATXN2SEMA7AFTOTM6SF2APOC1TOMM40OPRL1

Paper: PMC8633382
